Paper: PMC9291251
Gene lists read by software from the paper's tables and supplementary files (Rummagene). Names were converted to human gene symbols, whatever the organism studied; row order is not kept.

Column: fonc-12-837155.nxml--Pyroptosis-related_genes
Caption: pyroptosis come from reviews and articles (22–25). We have listed the pyroptosis-related genes in **Table 1**  Pyroptosis-related genesCASP4CASP1CASP5NLRC4NOD2PYCARDAIM2CASP9CASP8GSDMDNLRP2NOD1NLRP1NLRP3PLCG1CASP3GSDMBGSDMCIL18NLRP7NLRP6GSDMAGPX4IL1B
Genes (24): AIM2, CASP1, CASP3, CASP4, CASP5, CASP8, CASP9, GPX4, GSDMA, GSDMB, GSDMC, GSDMD, IL18, IL1B, NLRC4, NLRP1, NLRP2, NLRP3, NLRP6, NLRP7, NOD1, NOD2, PLCG1, PYCARD
